Source: Rummagene, which extracts columns of genes from supplementary tables. Genes are given as human symbols even where the study used another organism, and not in the table's order.

Genes (28): ANPEP, CCL2, CCL4, CCL8, CD14, CD19, CD2, CD22, CD24, CD27, CD28, CD4, CD5, CD6, CD7, CD8A, CD9, CR2, DPP4, FCER2, FUT4, GLOD4, ITGB2, MME, PSMA2, PSMA3, PSMA4, PSMB1
Column: 41540_2018_63_MOESM2_ESM.csv--ID
Caption: Table S2

Paper: PMC6068170
